Paper: PMC11603026
Gene lists read by software from the paper's tables and supplementary files (Rummagene). Names were converted to human gene symbols, whatever the organism studied; row order is not kept.

Column: 41598_2024_79897_MOESM1_ESM.xlsx-Identified_PHI_proteins-Identified_PHI_proteins
Genes (164): ABHD5, ADAR, AHNAK2, ANXA1, ANXA2, AP2B1, APPBP2, APPL2, ATP5PB, ATP6V0C, AUP1, BAK1, BAP1, BAX, BBC3, BCL2L11, BIN1, BPIFB1, BRMS1, C4B, CALM1, CAMLG, CAPRIN1, CCL20, CCL28, CD2BP2, CDC42BPB, CEP135, CGRRF1, CHERP, CIT, CNTRL, COBLL1, COL4A3, COL6A3, COPZ1, CRYAB, CTNNA1, CXCL13, DDX3X, DEAF1, DHX9, DSP, DUSP1, EGLN1, EIF2S2, EIF4E, EIF4G2, ENAH, ERP44, EXOC7, F8, FGFR1, FYCO1, GOLGA2, GOPC, GPS2, GTF3C3, H1-1, H1-6, HLA-B, HNRNPA2B1, HNRNPAB, HSPB1, IRAK2, JUP, KHNYN, KLC3, KPNA2, KPNA5, KRT4, LAD1, LAMC2, LAP3, LARP7, LCN1, LMNB2, LMO7, LRIG1, LSM4, LTA, MAP2K7, MAPK8IP1, MAST1, MAST2, MAST4, MATN2, MBD2, MIA3, MUC2, MUC5B, MX1, MYH14, MYOZ1, N4BP1, NABP1, NCOR1, NEXN, NFKB1, NOMO1, NUDT5, NUP62, OFD1, P2RX5, PDCD6IP, PDE4DIP, PDIA6, PHLDA1, PKM, PLK3, PLSCR4, PMAIP1, PPIA, PPIG, PRDX4, PRKAR2A, R3HCC1, RAB11FIP3, RAB11FIP5, RAD50, RAI14, RANBP2, RBM12B, RHOA, RILPL1, RUNDC1, SBSN, SEPTIN6, SEPTIN8, SFPQ, SKP1, SLC33A2, SLC39A7, SLK, SMAD1, SMARCC2, ST8SIA4, STAT1, STAU2, STRN, SUMO1, SUN2, SYNE2, TCHP, TNF, TNIP2, TNNI2, TPM1, TRAPPC5, TRIM11, TSPYL2, TTN, UBC, UBE2L6, USF2, UTRN, VASP, VCPIP1, WASHC2C, XCL1, XPA, YAF2, ZC3H11A, ZNF217

Column: 41598_2024_79897_MOESM1_ESM.xlsx-Sig_DEGs-The_list_of_significant_DEGs_with_logFC_1
Genes (28): CCL2, CMPK2, CXCL10, CXCL11, DHX58, DTX3L, EIF2AK2, GBP1, GMPR, HESX1, IDO1, IFI35, IFI44, IFIT1, ISG15, ISG20, MYO3A, NT5C3A, OAS2, OBSL1, PNPT1, RTP4, SAMD9L, SLC22A23, TMEM229B, TNFSF10, USP18, XAF1

Column: 41598_2024_79897_MOESM1_ESM.xlsx-Selected_WGCNA_Modules-Selected_WGCNA_Modules_Information_in_Mpox_Infection
Genes (381): ABCC3, ABHD16A, ABI1, ACADM, ACADS, ACER3, ACO2, ACOX2, ADAM15, ADAM8, ADAM9, ADCK2, ADH1B, AGR2, AKR7A2, ALDH3B2, ALDOA, AOAH, AOX1, AP1M2, APCS, APH1A, APOC2, APOL1, ARAP2, ARHGAP30, ARID5A, ARL15, ARL6IP1, ARPC4, ARPC5, AS3MT, ATF6, ATP1A1, ATP5MC1, ATP5MC2, ATP6AP2, ATP6V0B, ATP6V1A, ATP6V1G1, B3GNT2, BAK1, BBLN, BCAP31, BDH1, BIRC3, BLTP3A, BMF, BRCC3, C18orf32, C1QC, C1orf115, C6orf62, CACNB2, CACUL1, CADM1, CAMK1, CAMK2B, CARD19, CCL22, CCL5, CCND3, CD40LG, CD82, CD84, CDC42SE2, CDK5, CDS1, CEBPB, CEPT1, CFLAR, CIRBP, CITED2, CLDN23, CLEC10A, CLIC2, CNIH3, COQ8A, CORO1C, COX5B, COX6A1, COX8A, CPEB3, CPEB4, CRABP2, CSE1L, CSF1R, CSGALNACT2, CTSD, CTSO, CXCL5, CYBA, CYP27B1, DGAT1, DGKZ, DHRS11, DMAC2L, DMXL1, DNAAF5, DNLZ, DNPH1, DOCK8, DOK1, DOP1B, DPP7, DPYD, DUSP10, DYRK2, EFCAB14, EHF, EIF4A1, EIF4ENIF1, ELF1, EMC3, EML4, ENG, ENOSF1, EPHB2, ERP29, ETNK1, FAH, FAM131B, FAM135A, FAM162A, FAM91A1, FCGR2A, FCGR2B, FCMR, FCRLA, FEZ2, FGD4, FGD6, FHIT, FKBP5, FNIP2, FYB1, FYRD1, GATM, GCLC, GLIPR1, GNA15, GNPTAB, GNS, GPD1, GPR162, GPR35, GRIPAP1, GSG1, GSTZ1, GTF2B, H3-3A, HAUS4, HBB, HIC2, HK3, HMGA2, HRK, HSD11B1, ICAM1, IDI1, IFI6, IFNAR1, IFNAR2, IGF2BP3, IGF2R, IL10, IL13RA1, IL6R, INSIG1, IRF1, ITGB1BP1, ITGB7, JUNB, KBTBD8, KCNN4, KDM3A, KIAA0930, KIF13B, KIF16B, KLF9, KLHL15, KLHL24, KRT1, LAMP2, LIMS1, LONP1, LPAR2, LRCH1, LRP10, LRPAP1, LRRK1, LYPLA2, MADD, MAN1A1, MAP3K11, MAT2A, MEF2A, METAP1, MGAT1, MGST1, MKRN2, MMP7, MPND, MPV17, MRO, MROH1, MRPS30, MRS2, MSC, MSI2, MSMO1, MTHFR, MTM1, MVK, MYBPH, MYO5A, NAPRT, NDRG2, NDUFA3, NDUFA7, NDUFA9, NDUFAF1, NDUFS3, NEIL1, NEK6, NFE2L2, NFKB1, NFKB2, NFKBIA, NHLRC3, NIPAL4, NOS1AP, NRBF2, NXPH3, OAZ1, OLR1, OSTM1, PABPC1, PACC1, PAPOLG, PARP9, PATL1, PDE2A, PELI1, PEX6, PFKFB3, PISD, PITPNB, PLAAT3, PLAUR, PLCL1, PLD3, PLEKHB2, PLEKHF2, PLEKHO1, PLXNA2, POLR2J2, PPAN, PPIF, PPP1R18, PRC1, PRDX1, PRDX3, PRG2, PRKACB, PRKAG2, PRKX, PSAP, PSMB10, PSTK, PSTPIP2, PTER, RAB31, RAB7B, RABGAP1L, RAP2A, RASAL1, RASGRP1, RASSF4, RCCD1, REL, RELB, RHOQ, RMC1, RNF19A, RNFT1, RNPC3, ROBO1, RRM2B, RSRP1, RUFY1, S100B, SAP25, SATB1, SCARB1, SCARB2, SCIMP, SCP2, SDHC, SDS, SFXN3, SFXN4, SGK3, SH3BGRL, SH3BGRL3, SLAMF1, SLAMF7, SLC12A5, SLC16A3, SLC16A6, SLC2A8, SLC30A1, SLC39A4, SLC41A2, SLC49A3, SLC7A11, SLC8B1, SLC9A7, SMS, SNRPD2, SNTB1, SOD2, SPRING1, SPSB1, SREBF2, ST6GALNAC2, ST8SIA4, STARD4, STK26, STK4, STOM, STX11, STXBP2, SYNRG, TAOK3, TBC1D8, TC2N, TDRD3, TGOLN2, TJP3, TLE1, TM4SF1, TM7SF2, TMEM123, TMEM126A, TMEM163, TMEM9B, TMT1A, TNFAIP8, TNFRSF1B, TNFSF13, TNIP1, TOB1, TP53I3, TP53INP2, TPP2, TRIP4, TRPV2, TSPAN33, TSPAN9, TULP1, TWF2, TXNRD1, TYMP, UBE3B, UHMK1, UNC13D, UNC93B1, UQCRC1, UQCRFS1, VMO1, VSIR, VTI1A, WASHC4, WDR11, WDR91, WIPF1, WWOX, ZC3H12C, ZCCHC2, ZNF124

Column: 41598_2024_79897_MOESM1_ESM.xlsx-Selected_WGCNA_Modules-Unnamed_1
Genes (55): AGT, AIM2, APOBEC3B, APOBEC3G, APOL3, CD38, CMPK2, CXCL10, CXCL11, CXCL9, DHX58, GBP1, GMPR, HELZ2, HERC6, HESX1, IFI16, IFI35, IFI44, IFI44L, IFIT1, IFIT2, IL15, ISG15, ISG20, JUP, LAP3, LY6E, MX1, MX2, NFE2L3, NT5C3A, OAS2, PARP10, PARP14, PLAAT4, PLSCR1, PNPT1, RNF213, RTP4, SAMD9, SP110, SP140, SRGAP2, STAT1, TAP1, TMEM229B, TNFSF10, TRIM22, TRIM46, TRIM69, UBE2D4, USP18, XRN1, ZC3HAV1

Column: 41598_2024_79897_MOESM1_ESM.xlsx-Selected_WGCNA_Modules-Unnamed_2
Genes (760): AADAT, AASDHPPT, ABCB10, ABTB1, ACTB, ADAM10, ADH5, ADM, ADRM1, ADSS2, AFF4, AGER, AHR, AIP, ALCAM, ALKBH6, ANKIB1, ANKLE2, ANKRD12, ANKRD13C, ANKRD28, ANXA7, AP3B1, APBB1IP, APP, APTX, ARCN1, ARFGAP1, ARHGAP21, ARID4B, ARLN, ARPP19, ASAP1, ATG12, ATG3, ATL1, ATP11C, ATP2B4, ATP5F1D, ATP5ME, AUH, BACC1, BACH1, BAD, BAG5, BAIAP2, BAX, BAZ1B, BBS12, BCAT1, BEX2, BHLHE40, BIN1, BLTP3B, BMX, BNIP3L, BRD2, BSG, BTBD7, BTF3L4, BTG1, C11orf58, C19orf53, C1orf21, C9orf78, CAAP1, CALCR, CAMKK1, CANX, CAPNS1, CAPS, CAPZB, CBLB, CBLL1, CBLN2, CBY1, CCAR2, CCDC138, CCNC, CCNJ, CCS, CD99, CD99L2, CDK13, CDKN1B, CDV3, CEP104, CEP135, CEP162, CEP350, CERS2, CETN2, CFAP90, CHCHD10, CHID1, CHMP2B, CHMP6, CHPF2, CHRNA5, CHST8, CHURC1, CIAO3, CIB1, CLDN1, CLTA, CLU, CNIH1, CNN2, CNOT7, CNOT8, COA4, COG5, COPS2, COQ10B, COX19, COX7A2L, CRCP, CRYZ, CSDE1, CSNK1G2, CSNK2A3, CSRNP2, CSTPP1, CXADR, CXXC5, CYB5B, CYB5R2, CYC1, DAD1, DAP, DBF4B, DCTPP1, DDOST, DDX41, DDX5, DEF6, DENND5B, DEXI, DFFA, DGCR6L, DGCR8, DHRS7B, DHX35, DLG4, DNAJB9, DNAJC30, DNTTIP2, DPCD, DPM2, DPY19L1, DRAP1, DSTYK, DUSP5, DUSP6, DUSP7, DYNC1H1, ECHDC1, ECM1, EDEM3, EEA1, EEF2, EFNB3, EIF2AK1, EIF2S1, EIF3A, EIF3B, EIF3CL, EIF4G1, EIF4G2, EIF4H, EIF5, ELAVL1, ELL3, EMC10, EMD, EMP3, ENC1, EPB41L2, EPC1, EPRS1, EPS15, EPS8, EREG, ERGIC1, ERGIC2, ETFB, EVI5, FAM107A, FAM133B, FAM204A, FAS, FBL, FBRS, FBXO32, FBXO45, FBXO8, FCGR3B, FDFT1, FDXR, FIS1, FKBP1A, FMR1, FNBP4, FNDC3A, FOSL2, FYN, FYTTD1, G3BP1, G3BP2, GABARAPL1, GALNT1, GAPVD1, GAREM1, GATAD1, GATAD2A, GBE1, GDF15, GDPD5, GLRB, GLUD1, GMFB, GNAI2, GNL2, GOLGA4, GOLGA5, GOLGA7, GOLM1, GOLPH3, GOSR1, GPANK1, GPBP1, GRAMD1A, GREB1, GRIP2, GRM5, GRSF1, GSPT1, GSTM4, GSTO2, GSTP1, GTF2H4, GTF2H5, GTF2I, GTF2IRD1, GTPBP2, GUK1, GYPC, H2AC11, H2AC18, H3C4, H6PD, HACL2, HAPSTR1, HARS1, HBA2, HBEGF, HINT3, HIPK1, HM13, HMGA1, HMGB1, HMOX1, HNRNPC, HS3ST2, HSD17B10, HSD17B11, HSDL2, HSP90B1, HSPA1A, HSPA1L, HSPH1, HYAL2, HYPK, IARS2, IFI27, IFRD2, IGHMBP2, IGSF11, IL15RA, IL17RC, IL1RAP, IL7R, ILF3, IMPA1, IPO4, IQGAP1, ISYNA1, ITGAV, ITGB5, ITPRID2, ITPRIPL2, JOSD1, KAT7, KCTD10, KDELR1, KDM5A, KDM6A, KHDC4, KHNYN, KIAA0232, KIDINS220, KIF18B, KIFC3, KLC4, KLF10, KLF13, KLF6, KLHL22, KLHL28, KLHL8, KMT2A, KRT78, LAGE3, LARS1, LATS2, LDLR, LILRB5, LIMS3, LMAN1, LMAN2, LPIN2, LRRC28, LRRC8A, LRRFIP1, LTBP4, LTC4S, LYRM1, LZTS2, MAF1, MAFF, MAGT1, MAN1A2, MAN1B1, MAP1LC3A, MAP2K3, MAP3K3, MAP4K3, MAPK6, MARCKS, MARCKSL1, MBNL1, MCF2L, MCL1, MCM5, MEGF8, MEPCE, METAP2, METRN, METTL2A, MGA, MGAT2, MGME1, MICOS13, MIDEAS, MLLT10, MLLT6, MME, MOB2, MRPL2, MRPS16, MRTO4, MSN, MT1F, MT1G, MT1H, MTMR6, MTPN, MVD, MXD4, MYCBP, MYG1, MYL6, MYO10, NAA10, NAA15, NAA38, NAA50, NAGLU, NARF, NBN, NCOA3, NCS1, NDE1, NDUFC2, NDUFS4, NDUFV1, NEK1, NEK4, NFATC2IP, NFKBIZ, NGEF, NHERF2, NIBAN1, NIPAL2, NME3, NOTCH2, NOTCH3, NPEPPS, NPLOC4, NR4A2, NRIP1, NRP1, NSRP1, NUTF2, OPTN, OSBPL1A, OSBPL8, OSGEP, PALLD, PALS1, PAPSS1, PAPSS2, PARK7, PARN, PBRM1, PCMTD2, PCTP, PDCD4, PDE8A, PDIA3, PDIA4, PDPR, PER2, PEX12, PFN1, PGA3, PGAM1, PHC2, PHF3, PHLDA1, PIK3C2A, PIK3IP1, PIK3R1, PILRB, PIN1, PITPNM1, PKN2, PLA2G12A, PLEC, PLEKHM3, PLIN3, PLOD3, PLS1, PMAIP1, PMEL, PMM2, PMVK, PNISR, PNKP, PNP, PNPLA8, PNRC1, PNRC2, POLDIP2, POLR2I, POLR2L, POMT1, PPIB, PPM1D, PPP1R15A, PPP2R1A, PPP2R3A, PPP3CA, PPP4R1, PRADC1, PRDX6, PRELID1, PRELID3B, PREP, PRKAR1A, PRKAR2A, PRKCQ, PRKD3, PRPF31, PRPS1, PSMB3, PSMB7, PSMC3, PSMD1, PSMD3, PTGER2, PTGES2, PTK7, PTPN11, PTPN23, PTPRK, PTTG1IP, PXN, PYCR1, PYM1, QSOX1, RAB11FIP2, RAB14, RAB18, RAB1B, RAB2A, RAB40A, RAB43, RAB5A, RAB8A, RABEP2, RAC1, RAD23B, RAP1B, RAPGEF2, RASA2, RB1CC1, RBBP4, RBBP6, RBCK1, RBM17, RBM22, RBM34, RBPJ, RDH5, RDX, REEP3, RELL1, REST, RFWD3, RGPD1, RGS14, RGS16, RGS2, RHOBTB3, RHOC, RHOT2, RICTOR, RIN2, RIOK3, RNF114, RNF123, RNH1, ROCK1, RPL10, RPL15, RPL35, RPL35A, RPN1, RPRD1B, RPS16, RPS24, RPS25, RPS27A, RPS6KA2, RSF1, RTL8C, RTN4, RUNX1T1, RYBP, SAFB, SCYL2, SDAD1, SDC2, SDC4, SDCCAG8, SEC13, SEC61A1, SEC63, SECISBP2, SECISBP2L, SELENOS, SELENOW, SERBP1, SERF2, SERINC1, SERINC3, SERP1, SERPINB9, SERTAD1, SERTAD2, SFSWAP, SGTA, SH3GLB2, SHARPIN, SIGMAR1, SIK1, SIVA1, SLC10A3, SLC25A25, SLC25A39, SLC25A46, SLC29A1, SLC31A1, SLC33A1, SLC35E3, SLC39A13, SLC40A1, SLC4A2, SLC71A2, SLF1, SMAD1, SMARCC1, SMC1A, SMC2, SMPD1, SND1, SNRPB, SNTB2, SNX22, SNX4, SP3, SP5, SPAG9, SPECC1, SPEN, SPRED2, SQLE, SRP54, SRP72, SRPK2, SRRM1, SRSF5, SSNA1, SSR2, SSR3, SSR4, ST3GAL1, STARD5, STK17A, STS, SUB1, SUCLG2, SUDS3, SUMO3, SUPT4H1, SURF6, SYNJ2, SYNJ2BP, TACSTD2, TAF1D, TAGLN2, TBC1D10B, TBC1D23, TBC1D5, TBL1XR1, TCEA1, TENT5A, TERF1, TERF2IP, TEX264, TFAM, TFAP2A, TGFBRAP1, TGIF2, TGS1, THAP12, THUMPD1, TICAM1, TIMM17B, TM9SF2, TMED1, TMED2, TMED3, TMEM109, TMEM11, TMEM165, TMEM168, TMEM183A, TMEM185A, TMEM222, TMEM41A, TMEM65, TMOD3, TMX1, TMX4, TNFSF9, TNKS2, TNPO1, TNS3, TOMM34, TOP1, TOPORS, TOR1AIP1, TPST2, TRAM1, TRIM41, TRIM73, TRIR, TRPM7, TSC22D2, TSEN15, TSNAX, TSPAN15, TSPYL1, TUBA4A, TUG1, TXN2, UBA52, UBB, UBE2G2, UBE2M, UBE2N, UBE2Q1, UBE2Q2, UBE2V2, UBE2Z, UBL3, UBLCP1, UBN1, UBXN4, UBXN6, UEVLD, UFL1, UFM1, UGCG, UQCR10, USP16, USP3, USP7, UXS1, VAPA, VDR, VEPH1, VGLL4, VHL, VPS25, VPS4B, VSNL1, WASL, WDR13, WDR25, WDR36, WIPI2, WRAP53, WSB1, WTIP, WWC2, YAE1, YBX3, YIF1A, YIF1B, YIPF6, YWHAZ, YY1, ZBTB1, ZBTB43, ZBTB6, ZC3H13, ZC3H15, ZFAND6, ZFP90, ZFPL1, ZFYVE27, ZMYND11, ZNF148, ZNF207, ZNF217, ZNF253, ZNF256, ZNF44, ZNF507, ZNF547, ZNF562, ZNF638, ZNF92, ZNFX1, ZNHIT1, ZUP1, ZW10
